Paper: PMC10182145
Source: Rummagene, which extracts columns of genes from supplementary tables. Genes are given as human symbols even where the study used another organism, and not in the table's order.

Column: 439_2023_2554_MOESM1_ESM.docx-0-Gene
Caption: Supplementary file1 (DOCX 1163 KB)
Genes (16): BBS2, CPLX4, GOT1, HUNK, JMY, LRRC7, NCALD, NFKBIA, PDZD2, PNP, SCART1, TCF7L2, TFDP2, TTN, TTYH2, UBE2R2

Column: 439_2023_2554_MOESM1_ESM.docx-7-Deafness_gene
Caption: Supplementary file1 (DOCX 1163 KB)
Genes (116): ADCY1, ADGRV1, ATP2B2, BSND, CABP2, CCDC50, CDC14A, CDH23, CHD7, CIB2, CLDN14, CLDN9, CLIC5, CLRN1, CLRN2, COCH, COL11A1, COL11A2, COL2A1, COL4A3, COL9A1, COL9A2, CRYM, DCDC2, DIAPH1, DIAPH3, DMXL2, DSPP, EDN3, EPS8, EPS8L2, ESRP1, ESRRB, EYA1, EYA4, FOXI1, GAB1, GAS2, GIPC3, GJB2, GJB3, GPSM2, GRAP, GRHL2, GRXCR1, GSDME, HARS1, HARS2, HGF, HOMER2, IFNLR1, KARS1, KCNE1, KCNQ4, LARS2, LHFPL5, LMX1A, LOXHD1, LRTOMT, MAP1B, MCM2, MET, METTL13, MITF, MYH14, MYH9, MYO15A, MYO1A, MYO3A, MYO6, MYO7A, NARS2, NLRP3, OTOA, OTOGL, PAX3, PCDH15, PDE1C, PJVK, PLS1, PNPT1, POLR1C, POLR1D, PPIP5K2, PTPRQ, RDX, REST, S1PR2, SCD5, SEMA3E, SERPINB6, SIX1, SIX5, SLC12A2, SLC17A8, SLC22A4, SLC26A4, SLC26A5, SNAI2, SPNS2, STRC, SYNE4, TBC1D24, TCOF1, TJP2, TMEM132E, TMPRSS3, TNC, TRIOBP, TSPEAR, USH1C, USH1G, USH2A, WBP2, WFS1, WHRN
